Source: Rummagene, which extracts columns of genes from supplementary tables. Genes are given as human symbols even where the study used another organism, and not in the table's order.

Genes (1883): A2M, AAAS, AAGAB, AAK1, ABCA1, ABCA3, ABCB6, ABCF1, ABI1, ABI2, ABL1, ABL2, ABLIM1, ABLIM2, ABLIM3, ACACA, ACAP2, ACBD3, ACCSL, ACIN1, ACLY, ACSBG1, ACSF3, ACSL3, ACSL4, ACSS2, ACTG2, ACTR10, ACTR3B, ADAM17, ADAM22, ADAM9, ADAMTS14, ADCY9, ADCYAP1R1, ADD1, ADD2, ADD3, ADGB, ADGRA1, ADGRB1, ADGRB3, ADGRG4, ADGRL1, ADGRL2, ADRA2A, AFAP1, AFDN, AGAP1, AGAP2, AGAP3, AGFG1, AGPS, AGTPBP1, AHCTF1, AHCYL2, AHDC1, AHNAK, AHNAK2, AJM1, AK1, AKAP1, AKAP10, AKAP11, AKAP12, AKAP6, AKT1S1, ALDOA, ALDOC, ALOX12B, ALPK3, ALS2, AMN1, AMOT, AMPD2, AMPH, ANAPC2, ANAPC4, ANK1, ANK2, ANK3, ANKDD1B, ANKIB1, ANKRD13D, ANKRD24, ANKRD35, ANKRD50, ANKRD54, ANKS1A, ANKS1B, ANO8, ANXA4, ANXA9, AP1G1, AP2A1, AP3B2, AP3D1, AP5Z1, APBA1, APBB2, APC, APC2, APEH, API5, APLP2, APPL1, AQP4, ARFGAP1, ARFGEF1, ARFGEF2, ARFGEF3, ARGLU1, ARHGAP1, ARHGAP12, ARHGAP21, ARHGAP22, ARHGAP23, ARHGAP24, ARHGAP32, ARHGAP33, ARHGAP35, ARHGAP39, ARHGAP4, ARHGAP5, ARHGEF11, ARHGEF12, ARHGEF18, ARHGEF7, ARID1A, ARPC5L, ARVCF, ASAP1, ASAP2, ASMTL, ASTN1, ATAD1, ATAT1, ATCAY, ATF2, ATG4D, ATG9A, ATL1, ATP13A3, ATP1A2, ATP1A4, ATP2B1, ATP2B2, ATP2C2, ATP8A1, ATP8B3, ATRX, ATXN2, ATXN2L, AUP1, AUTS2, BACC1, BACH2, BAD, BAG6, BAIAP2, BASP1, BBS2, BBS4, BCAM, BCAP31, BCAR1, BCAS3, BCKDHA, BCL2L13, BCL9, BCL9L, BCLAF1, BCR, BEND4, BEND5, BET1, BET1L, BIN1, BLTP1, BMPR2, BNIPL, BORCS5, BORCS6, BPTF, BRAF, BRD1, BRD3, BRD4, BRD8, BRSK1, BRSK2, BSCL2, BSN, BUD13, BUD31, BZW1, C1QTNF12, C2CD2L, C2CD4C, C2CD5, C6orf118, C9orf78, CABLES2, CACNA1B, CACNA1C, CACNA1E, CACNA2D1, CACNB1, CACNB3, CACNG4, CAD, CADM4, CADPS, CALM2, CAMK2G, CAMKK1, CAMKK2, CAMKV, CAMSAP1, CAMSAP2, CAMSAP3, CAND1, CAND2, CANX, CAPZB, CARHSP1, CARMIL2, CASK, CASKIN1, CBARP, CBL, CBX3, CBY1, CBY3, CC2D1A, CC2D1B, CCDC120, CCDC125, CCDC136, CCDC150, CCDC177, CCDC18, CCDC183, CCDC28B, CCDC30, CCDC39, CCDC6, CCDC85A, CCDC86, CCDC88A, CCDC88C, CCDC9, CCDC92, CCM2, CCNY, CCNYL1, CCT2, CCT3, CD47, CDC42BPA, CDC42BPB, CDC42EP1, CDC42EP4, CDH13, CDH6, CDH8, CDK12, CDK13, CDK16, CDK17, CDR2L, CDS2, CDT1, CECR2, CELSR3, CEND1, CENPA, CENPF, CEP131, CEP170, CEP170B, CEP295, CEP350, CES1, CETN2, CFAP46, CFAP90, CFAP97, CFC1B, CFL1, CHAMP1, CHD3, CHD8, CHGA, CHGB, CHLSN, CHMP2B, CHMP6, CHMP7, CHORDC1, CHRM2, CHRNA4, CHST1, CIAPIN1, CIC, CKAP5, CKB, CLASP1, CLASP2, CLCN6, CLDN16, CLDND1, CLINT1, CLIP1, CLIP2, CLK1, CLN3, CLNS1A, CLPX, CLTA, CLTC, CLVS1, CLVS2, CMTM4, CNGA3, CNKSR2, CNOT12, CNOT4, CNP, CNR1, CNTNAP1, COL7A1, COPA, COPB1, COPB2, CPAP, CPD, CPEB2, CPEB3, CPEB4, CPLANE1, CPXM2, CRACD, CREBBP, CRIPTO3, CRK, CRMP1, CRTC1, CRTC3, CSDC2, CSGALNACT2, CSNK1D, CSNK1E, CSNK2B, CSPG5, CSRP1, CSTF2, CTIF, CTNNA1, CTNNA2, CTNNB1, CTNND1, CTNND2, CTPS1, CTR9, CTTN, CTTNBP2NL, CUX1, CUX2, CXADR, CXCR4, CYB561, CYB5R2, CYFIP2, CYGB, CYLD, CYP2C18, CYRIB, DAB2IP, DACT3, DAP, DBN1, DBNL, DCAF1, DCAF12, DCAF5, DCLK1, DCLK2, DCP1A, DCPS, DCTN2, DCX, DDHD1, DDI2, DDX25, DENND1A, DENND2A, DENND4B, DENND5B, DFFA, DGKH, DGKI, DGKQ, DGLUCY, DHX29, DHX40, DIP2B, DISP2, DLEC1, DLG1, DLG2, DLGAP3, DLGAP4, DMAP1, DMGDH, DMTN, DMWD, DMXL1, DMXL2, DNAAF10, DNAJA1, DNAJB2, DNAJC12, DNAJC5, DNAJC6, DNAJC9, DNER, DNM1, DNM1L, DNM3, DNPH1, DNTT, DOC2A, DOCK10, DOCK11, DOCK3, DOCK4, DOCK7, DOP1B, DPF2, DPP9, DPYSL2, DPYSL3, DPYSL5, DST, DSTN, DTD1, DTNA, DTNB, DUSP15, DYNC1H1, DYNC1I1, DYNC1I2, DYNC1LI1, DYNC1LI2, DYRK1A, DYRK2, DZIP3, EBAG9, EDC4, EEF1AKMT2, EEF1B2, EEF1D, EEF1G, EEF2, EEFSEC, EEPD1, EFCC1, EFHD2, EFNB3, EFR3B, EHBP1, EHD1, EHD3, EI24, EIF2A, EIF3C, EIF3G, EIF4B, EIF4EBP2, EIF4ENIF1, EIF4G1, EIF4G2, EIF4G3, EIF5B, ELAVL1, ELAVL2, ELAVL4, EMD, EML1, EML4, ENAH, ENO2, ENPEP, ENSA, EPB41, EPB41L1, EPB41L3, EPB41L4B, EPHA4, EPHA5, EPHB1, EPHB2, EPN1, EPN2, EPPK1, EPRS1, EPS15L1, ERC1, ERC2, ESYT1, ESYT2, EVI5L, EVL, EXT1, FAF1, FAM110B, FAM117B, FAM169A, FAM171A1, FAM171A2, FAM171B, FAM177A1, FAM180B, FAM219A, FAM53C, FARP1, FASN, FAT2, FAT3, FBXL2, FBXL20, FBXO41, FBXO42, FBXW10, FBXW9, FCHO2, FCHSD2, FER1L6, FEZ1, FGA, FGD1, FGD4, FGF11, FGF12, FGF13, FILIP1, FIP1L1, FKBP15, FKBP3, FLCN, FLNB, FLNC, FLVCR1, FMN2, FMNL2, FNBP1, FNBP1L, FNBP4, FOXK1, FRMD3, FRMD4A, FRMD5, FRY, FSIP2, FUBP1, FXR2, FXYD1, FYN, FYTTD1, G3BP1, G3BP2, GAB1, GAB2, GABARAPL2, GABBR1, GABBR2, GABRA3, GALNT13, GANAB, GAP43, GAPDH, GAPVD1, GAREM1, GAREM2, GARNL3, GATAD2B, GBF1, GDAP1, GFAP, GFPT2, GIGYF2, GIMAP8, GIT1, GJA1, GLCCI1, GLDC, GMPS, GNA13, GNAL, GNAS, GNG2, GNL1, GOLGA8A, GOLGB1, GOLM2, GORASP1, GORASP2, GPALPP1, GPATCH8, GPBP1, GPCPD1, GPHN, GPM6A, GPN1, GPR22, GPRASP2, GPRIN1, GPRIN3, GPS1, GPSM1, GRIA1, GRIP1, GRIP2, GRIPAP1, GRK2, GRK6, GRM7, GSAP, GSK3B, GSTCD, GTF2I, GTPBP1, GTPBP4, GYG2, GYS1, H4C1, HABP4, HACD3, HARS2, HCAR2, HCFC1, HCN2, HCN3, HCN4, HDAC2, HDAC4, HDGF, HDGFL2, HEATR5B, HECTD1, HECTD4, HECW1, HECW2, HEPACAM, HERC1, HERC2, HGSNAT, HIP1, HLA-DQB1, HMGA1, HMGA2, HMGCS1, HMGN3, HNRNPA1, HNRNPA3, HNRNPC, HNRNPD, HNRNPDL, HNRNPH1, HNRNPH3, HNRNPK, HNRNPM, HNRNPU, HNRNPUL2, HOMER3, HP1BP3, HPCA, HPS4, HRH3, HS1BP3, HSD17B4, HSP90AA1, HSP90AB1, HSPA12A, HSPA14, HSPA5, HSPA8, HSPA9, HSPD1, HSPH1, HTATSF1, HTR1E, HTR3D, HTR4, HUWE1, HVCN1, HYCC1, HYCC2, IARS1, IGF2BP1, IGF2BP2, IGF2R, IGSF3, IGSF6, IGSF9B, IL18R1, IL6ST, IMPA1, INA, INF2, INPP4A, INPP5F, INTS1, INTS10, INTS3, IPO5, IPPK, IQCN, IQSEC1, IQSEC2, IRF2BP1, IRF2BP2, IRF2BPL, IRGQ, ISCU, ISL1, ITGAM, ITM2C, ITPRID2, ITSN1, IWS1, JAKMIP1, JCAD, JPH2, JPH3, JPT1, JPT2, JUP, KALRN, KANK1, KATNAL2, KAZN, KBTBD11, KCMF1, KCNB1, KCNB2, KCNC1, KCND2, KCNH2, KCNJ10, KCNJ6, KCNJ9, KCNK10, KCNK9, KCNQ2, KCNU1, KCTD12, KCTD8, KDM1A, KDM3B, KDM5A, KDR, KHDRBS1, KHDRBS2, KHSRP, KIAA0513, KIAA0930, KIAA1549, KIAA1549L, KIDINS220, KIF1A, KIF1B, KIF21A, KIF21B, KIF26B, KIF2A, KIF7, KIFC2, KLC2, KLC4, KLHL22, KLHL36, KMT2D, KMT2E, KNL1, KPNA2, KPNA3, KSR1, KSR2, KTN1, L1CAM, LAMC3, LAMTOR1, LARP1, LARP4, LASP1, LATS1, LBH, LEMD2, LEO1, LGALS8, LGALSL, LIFR, LIMA1, LIMCH1, LINGO1, LMNA, LMNB1, LMNB2, LMTK1, LMTK3, LOXHD1, LPAR1, LRBA, LRCH1, LRCH3, LRCH4, LRFN1, LRFN2, LRFN3, LRRC1, LRRC47, LRRC7, LRRC8A, LRRC8D, LRRFIP1, LRRFIP2, LRRTM3, LRSAM1, LSM14A, LYST, LZTS1, MACF1, MADD, MAGI1, MAGI2, MAP1A, MAP1B, MAP1S, MAP2, MAP2K2, MAP2K4, MAP3K10, MAP3K12, MAP3K13, MAP3K2, MAP3K4, MAP3K5, MAP3K7, MAP4, MAP4K4, MAP6, MAP7D1, MAPK1, MAPK10, MAPK3, MAPK8IP1, MAPK8IP3, MAPRE1, MAPRE2, MAPRE3, MAPT, MARCKS, MARCKSL1, MARF1, MARK1, MARK2, MARK3, MARS1, MAST1, MATR3, MBD1, MCC, MCF2L, MCM4, MCOLN1, MCRIP1, MDC1, MED12, MED22, METTL14, MEX3A, MEX3C, MFAP1, MFF, MFSD6, MGRN1, MIA2, MICA, MICAL1, MICAL3, MICALL1, MIGA2, MINK1, MIOS, MIPEP, MKI67, MLF2, MLLT11, MLX, MMP15, MOCS2, MON1A, MORC2, MOV10L1, MPDZ, MPHOSPH8, MPHOSPH9, MPP2, MPP3, MPRIP, MREG, MRPL3, MRTFA, MSANTD2, MSANTD3, MTA2, MTCL2, MTCL3, MTF2, MTMR12, MTMR14, MTMR3, MTMR6, MTMR9, MTOR, MTX3, MUC16, MUC4, MVB12B, MXRA7, MYADM, MYCBP2, MYEF2, MYH10, MYH4, MYL9, MYO18A, MYO1C, MYO3A, MYO5A, MYT1, N4BP1, N4BP2, N4BP3, NAA10, NAA30, NACAD, NAGK, NANS, NAP1L4, NAV1, NAV2, NAV3, NBEA, NBPF1, NCAM1, NCAM2, NCBP3, NCDN, NCKAP1, NCKAP5L, NCOA7, NDEL1, NDRG2, NEBL, NECAB2, NECAP1, NEDD4L, NEFH, NEFL, NEFM, NEK9, NELFB, NELFE, NEO1, NES, NEURL4, NF1, NFIX, NGEF, NGFR, NHERF4, NIBAN2, NIPBL, NLGN2, NME1, NMT1, NOBOX, NOL4L, NOLC1, NONO, NOP56, NOVA1, NPDC1, NPEPPS, NPM1, NR2C2, NRBP1, NRBP2, NRDC, NRSN2, NSD2, NSF, NSFL1C, NTRK2, NUCB1, NUCKS1, NUCLEOLIN, NUFIP2, NUMA1, NUMBL, NUP155, NUP160, NUP214, NUP62, NUP98, NXF2, NYAP2, OCIAD1, OCLN, ODF2L, OFD1, OGA, OGG1, OMD, OPTN, OR1L6, OSBP, OSBPL3, OSBPL6, OSBPL7, OSBPL8, OSBPL9, OSTF1, OTUD5, OXR1, PABIR1, PACS1, PACS2, PACSIN2, PACSIN3, PAFAH1B2, PAK1, PAK2, PAK3, PAK5, PALM, PALM2AKAP2, PALM3, PALMD, PANK2, PARD3B, PARK7, PARVA, PAXBP1, PCBP1, PCBP2, PCDH1, PCDH17, PCDH19, PCDH7, PCDH9, PCDHGA11, PCDHGC3, PCF11, PCLO, PCM1, PCNX3, PCYT1A, PDAP1, PDCD2L, PDCD4, PDE12, PDE4B, PDE4D, PDE4DIP, PDHA1, PDK2, PDLIM4, PDPK1, PDS5B, PDZD4, PDZRN3, PEA15, PEAK1, PEBP1, PECAM1, PELP1, PEX14, PEX5L, PGAM1, PGBD5, PGGT1B, PGK1, PGLS, PGM1, PGM2L1, PGM3, PGRMC1, PGRMC2, PHACTR1, PHACTR3, PHACTR4, PHC1, PHC3, PHF2, PHF24, PHF6, PHLDB1, PHLPP2, PHRF1, PHYHIPL, PI4K2A, PI4KB, PIANP, PIAS1, PICK1, PIEZO1, PIGH, PIGK, PIGZ, PIK3C2B, PIK3R6, PIKFYVE, PIP4P1, PIP4P2, PIP5K1C, PITPNC1, PITPNM1, PITPNM3, PJA1, PKDREJ, PKIB, PKM, PKN1, PKN2, PKP4, PLCB1, PLCB2, PLCH1, PLCL1, PLCL2, PLD2, PLEC, PLEKHA5, PLEKHA6, PLEKHA7, PLEKHA8, PLEKHO1, PLPP5, PLPP6, PLPPR1, PLPPR2, PLPPR3, PLPPR4, PLPPR5, PLXDC2, PLXNA1, PLXNA4, PLXNB1, PLXNC1, PMFBP1, PML, PNISR, PNN, PNPLA6, PNPO, PODXL2, POGZ, POLD1, POLDIP3, POLE, POLH, PPA2, PPFIA2, PPFIA3, PPFIBP1, PPFIBP2, PPHLN1, PPIG, PPIL4, PPIP5K1, PPIP5K2, PPM1E, PPM1H, PPM1J, PPP1CA, PPP1R12A, PPP1R13B, PPP1R18, PPP1R1A, PPP1R1C, PPP1R2, PPP1R26, PPP1R35, PPP1R3F, PPP1R9A, PPP1R9B, PPP2R2B, PPP2R5B, PPP2R5D, PPP3CA, PPP4R3C, PPP6R1, PRCC, PRICKLE2, PRKAB1, PRKAB2, PRKACA, PRKACB, PRKAR1A, PRKAR2A, PRKAR2B, PRKCA, PRKCB, PRKCD, PRKCE, PRKCI, PRKDC, PRKRA, PROX2, PRP4K, PRPF38A, PRPH, PRPSAP2, PRR12, PRR36, PRR5, PRR7, PRRC2A, PRRC2B, PRRC2C, PRRT2, PRRT3, PRUNE2, PSD, PSD2, PSD3, PSEN2, PSIP1, PSMA3, PSMA5, PSMC3, PSMC4, PSMD1, PSMD11, PSMD2, PSMF1, PTBP2, PTDSS2, PTGES3, PTK2, PTPN1, PTPN12, PTPN13, PTPN21, PTPN23, PTPRA, PTPRD, PTPRR, PTPRZ1, PTS, PUM1, PUM2, PURA, PURB, PURG, PUS1, PXDNL, PXN, QSER1, R3HDM2, RAB11FIP3, RAB11FIP5, RAB12, RAB1A, RAB31, RAB3GAP1, RAB3GAP2, RAB3IL1, RAB3IP, RAB7A, RAB8A, RABEP1, RABGAP1, RABGEF1, RAD23A, RAD23B, RAF1, RAI14, RALBP1, RALGAPA1, RALGAPB, RALGPS1, RALGPS2, RALY, RAMAC, RANBP2, RANGAP1, RAP1GAP, RAP1GAP2, RAPGEF1, RAPGEF2, RAPH1, RASAL2, RASGRP2, RASGRP4, RB1CC1, RBBP6, RBCK1, RBM10, RBM12B, RBM14, RBM15, RBM15B, RBM25, RBM26, RBM39, RBM42, RBM4B, RBM5, RBM8A, RBMX, RC3H1, RCAN1, RDM1, REEP1, REEP2, REG3A, RELCH, REM2, REPS1, RETREG1, RETREG2, RETREG3, RGL2, RGS12, RGS6, RGS7, RIC8A, RICTOR, RIMBP2, RIMS1, RIMS2, RING1, RMDN3, RNF146, RNF20, RNF214, ROBO1, ROBO2, ROGDI, RPAP1, RPH3A, RPL23A, RPL34, RPLP2, RPRD1B, RPRD2, RPS17, RPS27A, RPS3, RPS6, RPS6KA1, RPS6KA3, RPS6KC1, RPTOR, RRAGC, RREB1, RRP36, RSF1, RSL1D1, RSRC2, RSRP1, RTN1, RTN2, RTN3, RTN4, RUFY3, RUNDC3A, RUNX1T1, S100Z, SACS, SAFB, SALL3, SAMD10, SAMD14, SAMD4B, SARM1, SARNP, SARS1, SBF1, SCAF1, SCAF4, SCAMP1, SCAMP3, SCAPER, SCARF2, SCFD1, SCG2, SCN2A, SCN3A, SCN3B, SCN7A, SCN9A, SCRIB, SCYL2, SDAD1, SEC22B, SEC24B, SEC31A, SEC62, SEMA4D, SEMA6C, SEMA6D, SENP3, SEPTIN2, SEPTIN4, SEPTIN5, SEPTIN7, SERBP1, SERINC1, SERP2, SERPINB11, SEZ6L2, SF1, SF3B1, SFN, SGIP1, SGPP1, SGTA, SGTB, SH2B1, SH2D3C, SH3BP5L, SH3GL1, SH3GL3, SH3GLB2, SH3TC2, SHANK1, SHANK2, SHARPIN, SHISA6, SHLD2, SHTN1, SIK2, SIK3, SIPA1L1, SIPA1L2, SIRT2, SKIC2, SLAIN2, SLC12A2, SLC12A5, SLC12A6, SLC16A1, SLC16A2, SLC16A7, SLC17A6, SLC18A3, SLC1A3, SLC1A4, SLC23A2, SLC25A34, SLC25A46, SLC2A1, SLC2A13, SLC35B1, SLC35F1, SLC35F6, SLC35G2, SLC35H1, SLC38A1, SLC38A3, SLC39A11, SLC39A3, SLC43A1, SLC4A10, SLC4A4, SLC4A8, SLC6A17, SLC6A9, SLC7A14, SLC8A2, SLC9A1, SLFN11, SLMAP, SLTM, SMAD1, SMAP2, SMARCA2, SMARCA4, SMARCC2, SMARCD3, SMCR8, SMIM13, SMYD4, SNAP91, SNCG, SNIP1, SNPH, SNRNP200, SNRNP70, SNTB2, SNU13, SNW1, SNX15, SNX17, SNX29, SNX3, SNX30, SNX4, SOBP, SON, SORBS1, SORBS2, SORT1, SOS1, SOX2, SOX30, SOX6, SPAG9, SPAST, SPATA24, SPATA31H1, SPECC1, SPECC1L, SPEF2, SPEG, SPHK2, SPIN1, SPINDOC, SPIRE1, SPTAN1, SPTBN1, SPTBN2, SPTBN4, SPTBN5, SQSTM1, SRA1, SRC, SRCIN1, SRGAP1, SRGAP2, SRGAP3, SRP72, SRPK1, SRRM1, SRRM2, SRRT, SRSF1, SRSF10, SRSF11, SRSF12, SRSF2, SRSF3, SRSF6, SRSF7, SRSF9, SSB, SSBP3, SSBP4, SSH1, SSH2, SSR1, SSRP1, ST13, STAB2, STAM, STAMBP, STAT1, STAU1, STIM1, STIP1, STK11, STK11IP, STK24, STK26, STK32C, STK39, STMN1, STMN2, STMN3, STRIP1, STRN, STRN3, STRN4, STUB1, STX12, STX16, STX1A, STX1B, STX7, STXBP1, STXBP5, SUDS3, SUGP1, SUPT5H, SUPT6H, SV2A, SVIL, SWT1, SYN1, SYN2, SYNE1, SYNJ1, SYNM, SYNPO2, SYNPO2L, SYNRG, SYT11, SYT17, SYT3, SYT4, SYT6, SYT7, SZRD1, TAB3, TACC2, TAF12, TANC2, TANK, TAOK1, TAOK2, TAP2, TAPT1, TBC1D10B, TBC1D15, TBC1D22A, TBC1D31, TBC1D4, TBC1D5, TBC1D9, TBC1D9B, TBCC, TBCK, TCEA1, TCERG1, TCF20, TCOF1, TCP1, TENM4, TERF2IP, TESK2, TEX2, TFE3, TFIP11, THOC1, THOC2, THRAP3, TIAM2, TIMM17B, TJP1, TLE4, TMCC2, TMEM131, TMEM132A, TMEM132E, TMEM135, TMEM145, TMEM151A, TMEM151B, TMEM161A, TMEM163, TMEM184C, TMEM233, TMEM266, TMEM63B, TMEM74B, TMEM87A, TMEM94, TMEM9B, TMLHE, TMOD1, TMOD2, TMPO, TMT1A, TMX1, TNFAIP1, TNIK, TNRC6C, TNS1, TOM1, TOM1L2, TOMM70, TOP2B, TOX4, TP53BP1, TP53BP2, TP53I11, TPD52, TPD52L1, TPD52L2, TPI1, TPPP, TPR, TPTE, TPX2, TRA2B, TRAF3IP3, TRAFD1, TRAK2, TRANK1, TRAPPC10, TRAPPC14, TRAPPC8, TRAPPC9, TRIM2, TRIM21, TRIM24, TRIM28, TRIM3, TRIM32, TRIM36, TRIM67, TRIM77, TRIO, TRIOBP, TRIP12, TRPM2, TRRAP, TSC1, TSC2, TSC22D3, TSC22D4, TSLIG2, TTBK1, TTBK2, TTC21A, TTC28, TTC33, TTC5, TTC7B, TTC9B, TTLL12, TTN, TTYH1, TUBA1A, TUBA8, TUBB, TUBB1, TUBB2A, TUBB3, TUBB6, TUBB8, TULP4, TUSC2, TWF1, U2AF2, UBA1, UBAP2L, UBE2C, UBE2J1, UBE2L6, UBE2O, UBE3C, UBE4B, UBL7, UBN2, UBR1, UBR4, UBXN1, UBXN2B, UBXN7, UCHL1, UCHL3, UCKL1, UFD1, UNC13B, UNKL, USO1, USP11, USP14, USP15, USP16, USP20, USP24, USP32, USP35, USP39, USP47, USP5, USP8, USP9X, UTP14C, VAC14, VAMP4, VANGL2, VAPB, VASH2, VAT1, VAT1L, VAV2, VDAC1, VDAC2, VGF, VIM, VIPAS39, VIRMA, VPS13D, VPS26B, VPS35, VPS50, VPS52, VPS53, WAC, WAPL, WASF1, WASF3, WASHC2A, WASHC2C, WDR11, WDR20, WDR25, WDR26, WDR44, WDR47, WDR7, WIPF3, WIPI2, WIZ, WNK1, WNK3, WNK4, WRAP53, WRN, WRNIP1, XKR4, XKR6, XKR7, XPO1, XPO6, XRCC1, YAP1, YBX1, YKT6, YLPM1, YRDC, YTHDC1, YTHDF3, YWHAE, YWHAG, YWHAZ, ZBED4, ZBTB37, ZBTB40, ZC2HC1A, ZC3H13, ZC3H18, ZC3H4, ZC3H7A, ZC3H7B, ZC3HAV1, ZC3HC1, ZDHHC14, ZDHHC5, ZFYVE26, ZKSCAN1, ZMYM3, ZMYND15, ZNF268, ZNF318, ZNF326, ZNF362, ZNF385D, ZNF462, ZNF521, ZNF579, ZNF609, ZNF619, ZNF638, ZNF768, ZNF793, ZNF841, ZNF878, ZNRF2, ZRANB2, ZSCAN21, ZSWIM4, ZYX, ZZEF1
Column: 41467_2024_47440_MOESM4_ESM.xlsx-1f-Supplementary_table_1F_Phosphoproteomics_of_human_ATG7_and_ATG14_knockout_in_human_pluripotent_stem_cell_induced_neurons

Paper: PMC11006854
